Paper: PMC4453666
Gene lists read by software from the paper's tables and supplementary files (Rummagene). Names were converted to human gene symbols, whatever the organism studied; row order is not kept.

Column: bjc2015101x5.xlsx-Sheet1-Gene_Symbol
Caption: Click here for additional data file
Genes (183): AK4, ALPK1, ANKRD55, APOBEC3G, APOL1, APOL2, APOL3, APOL4, APOL6, ATP10A, BATF2, BATF3, BCL6, BDKRB1, BEST3, BOC, BST2, BTN3A1, BTN3A2, BTN3A3, C1R, C1S, CA13, CASP1, CASP4, CASP7, CCDC125, CCDC68, CD274, CDC42SE2, CEBPD, CIITA, CMPK2, CSF1, CTSS, CXCL10, CYP1B1, DDX60, DDX60L, DTX3L, EDNRA, EPSTI1, ERAP1, ERAP2, FLT1, FLT3LG, FZD5, GALNT3, GBP1, GBP2, GBP3, GBP5, GIMAP2, GLIS3, GRAMD2B, GSAP, HAPLN3, HELZ2, HERC6, HLA-E, HLA-F, ICAM1, IDO1, IFI16, IFI27, IFI30, IFI35, IFI44, IFI44L, IFI6, IFIH1, IFIT1, IFIT2, IFIT3, IFIT5, IFITM1, IFNAR2, IKZF2, IL12A, IL15, IL15RA, IL18BP, IRF1, IRF2, IRF8, IRF9, ISG15, ISG20, ITK, JAK2, KIAA1217, KLF4, LGALS3BP, LHX9, LRATD1, LRCH2, LY96, LYN, MAP2, MLKL, MOB3C, MX1, MXRA5, NAMPT, NCKAP5, NLRC5, NMI, NNMT, NUB1, NUMA1, OAS1, OAS2, OAS3, OASL, PABIR3, PARP12, PARP14, PARP8, PARP9, PCDH7, PDCD1LG2, PDP1, PLAAT4, PLSCR1, PMAIP1, PML, PRAG1, PRDM1, PRRT2, PSMB10, PSMB8, PSMB9, RASGRP3, RIGI, RIPK2, RNASEL, RTP4, SAMD9, SAMD9L, SAMHD1, SCN9A, SETBP1, SFMBT2, SHFL, SIM1, SLC12A7, SLC12A8, SLC15A3, SLC25A28, SLC2A3, SOCS1, SOCS3, SOD2, SP100, SP110, SP140L, SPIDR, STAT1, STAT2, STAT3, TAP1, TAP2, TAPBPL, TENT5C, TEX29, TLR3, TMEM140, TNFSF10, TNFSF13B, TRIB2, TRIM21, TRIM22, TRIM56, TRIM69, UBE2L6, USP18, VCAM1, WARS1, XAF1, XRN1, ZC3HAV1, ZNF267, ZNFX1
